Paper: PMC7539371
Gene lists read by software from the paper's tables and supplementary files (Rummagene). Names were converted to human gene symbols, whatever the organism studied; row order is not kept.

Column: 1415-4757-GMB-43-4-e20190392.nxml--Gene
Caption: 13 Coraciiform species is 11,402 bp (without gaps), and there are 5,483 variable sites (**Table 2**)  Rates and patterns of evolution among mitochondrial PCGs and 13 species of CoraciiformesMT-ATP6MT-ATP8MT-CO1MT-CO2MT-CO3MT-CYBMT-ND1MT-ND2MT-ND3MT-ND4MT-ND4LMT-ND5MT-ND6overall
Genes (13): MT-ND1, MT-CO2, MT-CYB, MT-ATP6, MT-ATP8, MT-ND2, MT-CO1, MT-ND4L, MT-ND4, MT-CO3, MT-ND3, MT-ND5, MT-ND6
